Paper: PMC10007807
Gene lists read by software from the paper's tables and supplementary files (Rummagene). Names were converted to human gene symbols, whatever the organism studied; row order is not kept.

Column: 12859_2023_5215_MOESM2_ESM.xlsx-Sheet1-Annotation_of_10_functional_partner_genes_of_FDC-SP_in_STRING_database
Caption: Between the groups with high and low expression levels of FDC-SP, 3**2**  Additional file 2. Annotation of 10 functional partner genes of FDC-SP in STRING database
Genes (8): AMTN, C4orf36, CSN3, CXCL13, CXCL2, FDCSP, ODAM, PRR27

Column: 12859_2023_5215_MOESM2_ESM.xlsx-Sheet1-Unnamed_1
Caption: Between the groups with high and low expression levels of FDC-SP, 3**2**  Additional file 2. Annotation of 10 functional partner genes of FDC-SP in STRING database
Genes (7): CXCL2, FDCSP, MSANTD3, ODAM, PRR27, STATH, VN1R2
